Paper: PMC7973581
Source: Rummagene, which extracts columns of genes from supplementary tables. Genes are given as human symbols even where the study used another organism, and not in the table's order.

Column: 41598_2021_Article_85877.nxml--Most_sig
Caption: the number of proteins being significantly perturbed in each analysis is provided in Table **2**  Summary of differential expression analysisNF2MANFEN-RAGECTSL1IL-18R1BOCDECR1
Genes (6): BOC, CTSL, DECR1, MANF, NF2, S100A12
